Paper: PMC9828097
Source: Rummagene, which extracts columns of genes from supplementary tables. Genes are given as human symbols even where the study used another organism, and not in the table's order.

Column: TPJ-112-919-s005.xlsx-Dominant_pairs-Unnamed_2
Caption: dipeptide associations (Buchan et al., 2006; Ghadimi et al., 2018) (see Methods and Data **S4**)  Data S4. Codon pair bias  Click here for additional data file
Genes (11): GGT1, GCA, MPG, AGA, ATM, GGCT, GUCY2C, DOCK11, PCYT1A, FLVCR2, AGT

Column: TPJ-112-919-s005.xlsx-Dominant_pairs-Unnamed_6
Caption: dipeptide associations (Buchan et al., 2006; Ghadimi et al., 2018) (see Methods and Data **S4**)  Data S4. Codon pair bias  Click here for additional data file
Genes (7): GLS, CAT, TAT, TSHZ1, FLVCR2, AGT, GCG
